Paper: PMC8035156
Gene lists read by software from the paper's tables and supplementary files (Rummagene). Names were converted to human gene symbols, whatever the organism studied; row order is not kept.

Column: 41419_2021_Article_3683.nxml--Gene_name
Caption: Next, we want to understand the mechanisms that give FHL**1**  Relative mRNA expression of associated genes after TNFα and CHX stimulationmRNA fold change after TNFα + CHX treatment*Time (h)TNF-R1TRADDFADDTRAF1TRAF2TRAF5TRAF6DCR3RIPK1RIPK3FAS/CD95TRAILR1TRAILR2NFKB1XIAPcFLIPBCL2L1BCL2A1CIAP1CIAP2SurvivincJUNcFOSFosBFRA1JunBATF2ATF3cMYCSRCCAPN2CAPN7CAPNS1CASP9CASP8CASP7CASP6CASP3CUL3CARP1CARP2
Genes (34): TNFRSF10A, ATF2, CASP8, SRC, FADD, CFLAR, TRAF2, CASP6, BIRC3, CAPN7, JUN, TRAF1, FOSL1, CAPN2, NFKB1, TNFRSF10B, ATF3, BCL2L1, CASP7, TRAF6, CASP9, TNFRSF1A, CAPNS1, CUL3, TRAF5, RIPK3, BCL2A1, RIPK1, TRADD, XIAP, TNFRSF6B, CASP3, RFFL, RNF34
